Paper: PMC12754332
Source: Rummagene, which extracts columns of genes from supplementary tables. Genes are given as human symbols even where the study used another organism, and not in the table's order.

Column: wjgo-17-12-113636.nxml-Table_1-Target
Genes (11): ATG5, FBXW7, FOXA1, IRF1, LRP8, PEX5, PRRX1, PTEN, RB1, SOX4, STK40
